Paper: PMC2722097
Source: Rummagene, which extracts columns of genes from supplementary tables. Genes are given as human symbols even where the study used another organism, and not in the table's order.

Column: 1753-6561-3-S6-S4.nxml--PEPTIDE
Caption: acid after the initial methionine, as those proteins are predicted to be NatB substrates [**1**]  Identification of hNatB in vitro substratesBAXABRCA1CASP8CASP9CDK3CDK8FADDTNNC11433ECRYABNAT2MT1ARS28
Genes (10): CDK3, BRCA1, CDK8, MT1A, CRYAB, TNNC1, FADD, CASP9, CASP8, NAT2
